Paper: PMC8710791
Source: Rummagene, which extracts columns of genes from supplementary tables. Genes are given as human symbols even where the study used another organism, and not in the table's order.

Column: HEP4-6-161-s003.xlsx-Diehl_et_al-gene
Caption: the similarity of the top 500 differentially expressed genes from each signature (Supporting Table **S5**)  Table S5  Click here for additional data file
Genes (25): COL15A1, DPT, CD24, DHRS2, NTS, CLDN10, CHST9, THBS2, MT1M, AQP1, CHI3L1, EFEMP1, ITGBL1, CYP2C19, COL1A2, STMN2, GEM, CCL20, EPCAM, ALKAL2, SOX9, CXCL6, CCL19, C12orf75, AKR1B10

Column: HEP4-6-161-s003.xlsx-Hampe_et_al_14-gene
Caption: the similarity of the top 500 differentially expressed genes from each signature (Supporting Table **S5**)  Table S5  Click here for additional data file
Genes (176): LOXL4, GSTT1, SIMC1, DUSP1, HYDIN, NPAS2, TAS2R20, AKR1B10, FSTL3, FADS2, SLC2A3, FAM111B, CYP1A1, SNAI1, PLIN1, FOXP3, ARRDC2, SLC51B, FAM169A, PNPLA2, APBB3, LCN2, DDIT4, SLC25A33, IGF1, ZFP36, ADM, IGFBP1, SHBG, SLC51A, MYC, VCAN, THBS1, EPHA2, FOS, EFEMP1, KRT7, ANXA2, PRKCE, GDF15, NEDD4L, SERPINE1, JUNB, WEE1, PER3, BICC1, MGP, TSC22D3, DTNA, TAS2R31, CXCL8, MOXD1, AKR1C8, CEBPD, GATA6, NR0B2, MLLT11, TCIM, FREM2, MMP7, PPP1R15A, USP27X, BBOX1, FAT1, SQLE, CACNA1H, UBALD2, IL32, RTL8A, IGFBP2, SPP1, SLC3A1, CXCL6, KRT23, FLVCR2, GPRC5B, CSRNP1, ITGA2, IGH, SLC2A1, CCL19, PEG10, THBD, APOLD1, NYNRIN, LY6G5B, ENO3, RORC, CXCL9, CFHR3, MYCN, KCNE4, UBD, VIL1, NRG1, SERPINB8, OLFM2, JUN, MME, P4HA1, SLCO4C1, EGR1, FABP4, IFI6, CYP7A1, TMEM154, PLP2, CCL20, ANKRD1, NEDD9, HBB, RGCC, PFKFB3, SLCO2A1, FGF19, ACSL4, CPEB4, H4C3, PDZK1IP1, TSKU, CCN1, FMO1, DCDC2, CCDC80, UPP2, CXCL10, GRID1, LURAP1L, S100A8, PHLDA1, ZFAND5, ACSM2A, CCN2, CD24, GPR21, TMEM100, HKDC1, TMPRSS2, RGS1, HEPACAM, TRHDE, CFHR4, GADD45B, THY1, STMN2, ADAMTS4, EMP1, LTBP2, FNDC5, CAP2, MEP1B, MFGE8, PZP, RAB3B, RBM24, TNFRSF12A, SPSB1, KLF5, ZYX, LDLR, KLF6, JUND, GPAT3, CXCL11, CDKN1A, TCEA2, RASD1, HSD17B13, CXCR4, GADD45G, MAFF, CXCL13, CITED4, NCAM2, MMP9, MUC13

Column: HEP4-6-161-s003.xlsx-Hampe_et_al_13-gene
Caption: the similarity of the top 500 differentially expressed genes from each signature (Supporting Table **S5**)  Table S5  Click here for additional data file
Genes (16): TRHDE, P4HA1, SCUBE1, GRID1, ALPK2, NCAM2, ME1, CHAC1, FMO1, PEG10, FABP4, CYP7A1, FADS2, TMEM154, IGFBP2, MEP1B

Column: HEP4-6-161-s003.xlsx-Hoang_et_al-gene
Caption: the similarity of the top 500 differentially expressed genes from each signature (Supporting Table **S5**)  Table S5  Click here for additional data file
Genes (673): ITGB2, MTCL1, ASS1, CD5, NUF2, FNDC9, CIDEC, CCR5, ZWINT, TMEM45B, PDE11A, SLFNL1, RPP25, RNASE2, WNT10A, CCL3, CEP55, CHST9, PPM1J, KCND1, CRP, PRCD, CD74, WNT4, COL8A2, CD48, COL1A2, TREM1, SLC7A1, TRIM9, ID1, IKZF4, CCL20, DCK, SCN9A, RNASE13, TAX1BP3, ACLY, CDCA5, P2RX1, PPDPF, HAGHL, OR13C9, LHX9, COL5A1, FOXN4, OR13D1, SAMD11, TRIM60, SCG5, LHX6, MRAS, CD180, LRP4, B3GAT1, IGF1, OR52B6, CEACAM3, TPSAB1, ZMAT3, BBLN, OXT, ZDHHC11, ISM1, FCAMR, CXCR5, TLR7, SLC25A52, SRPX2, SPTSSA, ADAMTS8, CLEC11A, WNT11, ARSJ, FCN1, GNA15, RAB3A, IGSF3, TIGAR, FAM184B, DKK3, TPPP2, S100Z, SPTBN2, MTFP1, TAGLN2, BANK1, OR10AD1, RUNX1, ECT2L, HTR2A, DOK7, ZNF382, CD300LB, GRIN2D, HTR7, FGF21, EHD4, ULBP2, CLGN, PLA2G10, RELB, ARRDC4, VWCE, NKAIN3, UBD, STMN2, HAL, FAIM, ARMCX6, SAA1, ANXA5, PTPRO, LAMB3, NRXN1, CACNA2D3, TTC9, SCN3A, L3MBTL3, NXF3, OR2A4, PIWIL1, CENPW, KPNA2, ABCA4, ADGRA3, MMD, ELOVL2, GRIN2B, CSPG5, CCDC73, CD300LF, PLP1, LRRTM3, CYP1A2, SERPINB8, BMAL2, UGT1A3, RASD1, PLAU, EGR3, ADAMTS3, CHRDL2, SIRPA, GNAT1, LYZ, GPC4, SPATA31H1, USH2A, COL4A1, CEACAM6, IL1B, KRT8, FAT1, TNFRSF12A, MARCKS, APOF, HK2, GRIK3, CATSPER3, AEN, AASS, HIGD1C, CPZ, IGSF23, ZNF541, HLA-DRB1, GOLGA8H, CD79A, IGFBP2, MYH11, LRRC31, MTHFD1L, RETREG1, CDC45, SSX7, SNX31, APOBEC4, DBH, KCNK5, RGCC, ARRDC2, CBX2, MREG, RGS4, ASB4, EEF1A2, GCSAM, TRIM31, THY1, S100A8, GPR88, GAPT, SLC16A13, SDCBP2, KCNT1, PTTG1, FOLH1, LTB, KRT18, OR52D1, ABHD17C, ITGAX, OVCA2, SCGB3A1, PNMA8B, OR13C5, MYC, S1PR2, PYCARD, MMP19, SACK1G, CMTM3, S100A11, BCL2A1, MROH7, PCLO, PRAMEF10, CPXM1, COL5A3, ARHGEF4, CDKN1A, ICAM1, ICOS, ALDH18A1, PHETA2, FZD2, VSIG4, H2BC13, NCAPG, NIBAN2, E2F3, RTN1, ZNF446, BUB1, WNT2, TMEM132E, KIFC1, GPR171, RAD51, NCF2, CCR9, ARHGAP11A, LCP1, FASLG, FAP, TIMP1, MAP9, JAKMIP2, PTGFR, MAT1A, ADAM12, B9D1, TMEM200A, SLITRK6, EFHD1, C10orf105, TUT7, POU6F2, CXCR3, KAZALD1, FABP4, AFAP1L2, CNKSR2, SH3PXD2A, CCDC70, GOLGA6B, VSIG10L, SH3BP1, PGAP4, ACKR3, JUN, YWHAH, SLC25A48, CD52, FAM241B, SGCB, CLXN, CDHR2, MOGAT1, SPMIP2, METTL24, UBQLN3, WFDC2, AKR1B10, PADI1, GPAT2, CACNA1A, SQLE, NLRP14, VMO1, THBS1, KRT222, RASSF3, CXCL10, SRXN1, CALCR, COL1A1, TTLL2, TMEM154, DYNLT2, SLCO4A1, MEOX2, TOP2A, TREM2, SLC17A8, PIWIL4, SAA2, CCDC60, PCK1, ADAMDEC1, TAT, PPP1R1A, TTYH3, PPM1K, UNC5A, PCOLCE2, REN, TRAT1, GPR34, HSD17B11, CFAP57, LRRC32, TPSG1, ZYX, S100A4, CYP4F12, GRIA3, DACT2, TYROBP, HSPA5, TMSB4X, MAPK13, LRRC71, HORMAD2, RGS16, PRAF2, FCGR3A, UNC119, TMSB10, CCNB1, H2BC14, RUNDC3B, WDR64, OVOL1, FOS, PPP1R3G, GALNT18, CD109, GDF15, SLC22A12, RPS6KA1, HLA-DRA, TRPC7, LGALS3BP, IZUMO4, MYBL2, BEAN1, LARP6, IL34, FMN1, CNTNAP4, ADH1B, THBS2, NKAIN2, APOL3, LTC4S, HOGA1, VIL1, CSNK2A3, VWA1, HEPH, PLD4, SIK1, SUSD5, TRPM2, CDH26, STXBP6, SLAMF8, IGSF21, CLDN14, TEDDM1, HCST, ANXA1, SRRM5, GGT1, SLITRK2, CH25H, CXCL9, P4HA1, PACSIN3, DEPDC1, ALDH6A1, SOX15, NTSR1, FSTL3, SCN2A, ANO4, HLA-DMB, IL6R, GLIPR2, CD83, CARNS1, PLPP4, DUSP8, IP6K3, SOWAHD, EPHB2, GRHL3, CCNE1, CAPG, SLC1A6, TMEM92, PRRG3, GPX2, SYT7, PCDH17, B3GNT5, ACADSB, SLC6A13, C10orf62, RGS10, TYMP, CDC25C, VCAN, OPCML, ARHGEF16, LGALS1, FBXO2, GP1BB, IER5L, UBE2T, ABCB11, C1orf198, H1-5, SPINK13, DAGLA, SOX4, DTNA, CXCL11, RNASE6, CHAD, PKDREJ, RORC, SRGN, GZMM, CMTM1, CDCA8, TRPM1, IQGAP3, ANKRD29, SIRAL2, DIAPH3, GPT, RSPO4, AIF1, NLRP6, GZMA, SLC35C1, OPRL1, RANGRF, COL4A2, SPSB1, LAMC3, IGFBPL1, CYP4F22, NEU4, RET, ANLN, S100A10, CD80, CCN4, AGR2, SLC16A10, ZDHHC19, SLITRK3, COL3A1, CD69, ATF3, LONRF2, CFAP52, ACSL4, PKMYT1, ITGA6, BAX, CARD11, FCGR1A, TCEAL9, C1QA, MAP1LC3A, NEUROD1, GPNMB, COXFA4L3, ST3GAL1, F2RL1, DNAAF19, IER3, FNIP2, EGR2, EIF5A2, CILP2, CDKN2B, COL5A2, OCA2, ACVR1C, GNMT, MAMDC4, FNDC5, C1orf122, RFPL4AL1, RGS19, GABRE, CCL4, HTRA1, NAT14, KCNK13, CYP3A43, PITPNM3, SLC38A11, FABP5, PLIN2, LDHC, INSYN2B, C3AR1, PLEK, TSPO2, S100G, AQP8, MLC1, DLEC1, CDH23, BLVRA, MYO16, XK, DHRS9, KCNS2, INHBE, PRODH, SPRING1, IGFBP7, TNF, ST6GALNAC4, H1-3, CYFIP2, LPL, MOXD1, CXXC4, CD2, TARM1, SLC49A3, C10orf67, CCL2, CDC6, LGSN, MAJIN, TAS2R60, RBMXL2, CCR7, TFAP2A, MANF, PPM1E, CKS2, LUM, RNASE1, FAM110A, DEFB132, HFM1, PBK, CA12, GPR174, TLR8, RAD51AP1, ELF3, ASXL3, ME1, CDCA2, PRAP1, MMP9, SPTBN5, GPRIN1, PAQR4, LYPD2, ZNF703, FMO1, CXCR4, FAM43A, GYPB, UBE2C, S100A9, POSTN, PABPC4L, PWWP3B, GAS2L3, AJUBA, H2AC8, SERPINE1, PLP2, PCSK2, PLCD4, MDFI, MKI67, GLUD2, EPHB6, CORO1A, YBX2, ALDH3A1, ANXA2, HPS5, PELI2, ERRFI1, DYNLL1, SLC1A2, IFITM1, SLAMF9, LILRA4, GLIPR1, KIF1A, LGALS4, GPR17, CARD16, CAPZA3, WDHD1, DERL3, VAMP5, GPR65, ZFP1, TNFSF14, UAP1L1, TNNI3K, CFAP65, LGALS3, PRKCE, DDIT4, GLI1, PRIMA1, GLIS2, PEX6, PTGDR2, PYY, CHRNA2, DTL, ARRDC3, GPRC5B, LOXL4, ZNF324, CTNNA3, TRABD2B, RNF152, LFNG, ETNK2, CCNA2, CRYBA1, E2F1, SRC, MICAL1, PON3, LAPTM5, LACC1, BACE2, TMED3, CDK1, COL14A1, SGK1, FCGR2A, LY86, TFEC, MAP3K15, JUNB, TIFAB, MFRP, CYP1A1, PCP2, FAM9B

Column: HEP4-6-161-s005.xlsx-Sheet_1-Unnamed_1
Caption: (down) genes were shared among all three chronic time points (Fig. 4C; Supporting Table **S6**)  Table S6  Click here for additional data file
Genes (228): SIRT1, CAV2, FMO1, TMEM154, CTNNBL1, ANXA5, CBS, C11orf71, RBM7, SLIT2, ITGBL1, SOD1, PIK3IP1, PDZK1IP1, HOMER2, ACOX2, MAML2, GLYCTK, CLDN12, TSPAN3, KCNN2, MARCKS, DTL, ARRDC4, HPRT1, MVD, VCAN, AKR1B10, ROBO1, SPP1, MET, PRKX, ABAT, TRPV4, GCDH, RPS6KA1, PXMP2, CHAF1A, PLAU, CXCL6, ASB13, SLC11A2, PPP1R9B, MDFIC, DCDC2, ACAT1, SOX4, RTN1, STMN2, DDX19B, LGALS3, CNPY3, IGSF3, ME1, GBA2, ALDH7A1, ZNF639, NIBAN2, SRC, UBD, GLYAT, AEBP1, DCUN1D4, ITGA2, MYO1B, HMCN1, TTC9, THSD7A, COL1A2, ABR, NIN, CDC45, ZNF532, ETNK2, MCEE, HPR, BCKDHB, AADAT, UBE2T, GRIA3, HAAO, ACLY, CHCHD7, GNMT, CARD16, MTCL1, COL5A1, ABCC1, CYP2E1, UBE2E2, MAGED2, ZDHHC13, KRT23, ABCA6, SERPINC1, MYO5A, CCS, GRTP1, KRT7, DNAJC12, DGAT2, KLHL29, SMIM19, LRP11, DPYSL2, ST6GALNAC6, KSR1, PTPRM, ZFP1, ITGAX, SLC16A10, COL3A1, AMDHD1, LTBP2, GCAT, IMP3, YY1AP1, ABCB11, IGF1, NPNT, LPL, MTARC2, ABCA7, MMP9, RASSF4, MLLT3, SLC6A6, PDIA5, ZNF507, AOX1, CCL20, OXCT1, IGFBP2, LGALS1, GLIS2, SLC45A3, TTL, GABRE, MICAL1, ZNF704, ADAMTSL2, PON3, MSN, EBPL, MTHFD1L, APOM, IL1RAP, STX3, PRICKLE1, PPM1K, EPHX2, MRPL9, E2F1, CYP1A2, TRMT5, VSIG10L, COL4A2, ECI2, SLC16A4, MFSD6, TBCEL, ACADSB, ARRDC2, PREX1, NBEA, GTPBP10, CEP57, AZGP1, SOX5, SH2B3, TOMM70, ECE1, DCAF11, SH3KBP1, WIPF1, NECTIN3, C8B, UNC5B, FAP, FAT1, ITIH4, PLXDC2, MRC2, EPHA3, RAMP1, TMCO6, XRCC5, PLP2, SLAIN2, RASAL2, ITGAV, APOL3, DZIP1, BCL2, MASP2, ST3GAL1, AQP1, RCAN3, ARPC5, GOLM1, MAT1A, MMP7, TMEM45B, WDR74, DOCK8, AHCY, NALCN, HINT2, ADGRA3, CD74, GRHPR, ZMAT3, FGGY, UPB1, CTTNBP2NL, UNC119, TREM2, ARMCX6, APOF, FNDC5, ADH4, CD151, SUN2, ALDH6A1, C1R, CCNG1, NAV3, COL1A1
